Paper: PMC13541738
Source: Rummagene, which extracts columns of genes from supplementary tables. Genes are given as human symbols even where the study used another organism, and not in the table's order.

Column: DataSheet1.docx-1-Gene_name
Genes (27): STAT1 MET CDC25B MDM2 PTPN11 EP300 KDR MMP9 JAK2 EGFR CDK2 SRC CASP3 AR HDAC1 IGF1R FGFR2 TNF ERBB4 MAPK14 GRB2 JAK3 CTNNB1 MAPK3 ESR1 AKT2 IL6

Column: DataSheet1.docx-1-Ensembl_gene_ID
Genes (27): PTGS2 JAK3 PTPN11 MMP9 ESR1 EP300 JAK2 KDR FGFR2 IL6 MET MAPK14 MAPK3 EGFR ERBB4 CDK2 CASP3 AR STAT1 CTNNB1 IGF1R GRB2 AKT2 HDAC1 CDC25B MDM2 SRC

Column: DataSheet1.docx-2-Gene_Symbol
Genes (6): JAK3 FGFR2 MMP9 MET ERBB4 IL6
